Gene lists read by software from the paper's tables and supplementary files (Rummagene). Names were converted to human gene symbols, whatever the organism studied; row order is not kept.

Genes (34): ANXA2, ATP5F1B, ATP5F1E, ATP5MC2, ATP5MC3, ATP5MF, ATP5MG, ATP5MK, CCDC88A, CCL3, CD163, CXCL3, DNAJB1, ELOB, FOS, H3-3A, HLA-DQA2, HLA-DRB5, HSPA1A, HSPA1B, IFI27, JPT1, JUN, LGALS3, MCEMP1, MT-CYB, MT-ND3, MT-ND4, RPL28, RPL31, RPL41, SNX10, TXNIP, UBB
Column: pone.0361580.s001.xlsx-S1-Alveolar_macrophages-Table_S1_Differentially_Expressed_Genes_Between_COPD_and_Control_in_Alveolar_Macrophages

Genes (44): ARPC1B, ATP5F1E, ATP5MC2, ATP5MG, BCL2A1, CCL20, CCL3, CCL3L3, CCL4, CCL4L2, CD44, CTSL, CXCL2, CXCL3, CXCL8, DNAJB1, EHD1, EREG, G0S2, GPX1, HSP90AA1, HSPA1A, HSPA1B, HSPA5, HSPE1, ICAM1, IER3, IL1B, IL1RN, JARID2, MARCKS, NDRG1, PIM3, PTGS2, S100A11, SERF2, SERPINB2, SFTPC, SLC2A3, SOD2, THBS1, TMSB4X, TNFAIP8, VSIR
Column: pone.0361580.s002.xlsx-S2-non_classical_monocytes-Table_S2_Differentially_Expressed_Genes_Between_COPD_and_Control_in_non-classical_monocytes

Genes (67): ADAMTS4, B2M, C11orf96, C1R, C1S, C3, CCBE1, CCDC80, CCL2, CCN1, CCN2, CITED2, CLU, COL14A1, COL1A1, CRISPLD2, DST, EDNRA, EFEMP1, FBLN1, FGF7, FIBIN, FMO2, FOSB, GADD45A, GPM6B, GPX3, HAS2, HLA-B, HSPA1A, HSPA1B, ICAM1, IFITM3, IGFBP4, IGFBP7, IL32, KLF2, MACF1, MT2A, NABP1, NNMT, NPNT, PDK4, PLCG2, PLEKHH2, PRELP, RASD1, RGCC, RHOB, RPL12, RPL7, RPS2, RPS6, SCGB1A1, SCN7A, SERPINF1, SFTPC, SOD2, TAGLN, TCF21, THBS1, TIMP1, TIMP3, TNFAIP2, TNFRSF12A, UGCG, ZFAND5
Column: pone.0361580.s007.xlsx-S7-TCF21-Table_S7_Differentially_Expressed_Genes_Between_COPD_and_Control_in_TCF21

Genes (109): A2M, ALDH1A3, ALDH2, ANGPT1, ATF4, ATP1B1, ATP5F1E, BCHE, C3, CCDC80, CCN1, CCN2, CCN5, CD44, CDH11, CFD, CLMP, CLU, COL14A1, COL1A1, COL1A2, COL3A1, COL5A1, COL5A2, COL6A1, COL6A2, COL6A3, COL8A1, COMP, CST3, CTHRC1, CTNNB1, DCN, DPYSL3, EFEMP1, EIF4A2, EIF4G2, EMILIN1, ETS2, F2R, FBLN1, FBLN2, FBN1, FGF18, FGF7, FHL1, FOSB, FSTL1, FTL, GADD45B, GPNMB, GPX3, H3-3B, HLA-B, HMCN1, HNRNPD, IFITM3, IGFBP4, INHBA, IRF1, KLF2, LGALS1, LMCD1, LMNA, LUM, MFAP4, MGP, MMP2, MOXD1, MYADM, NBL1, NFKBIA, NPNT, NUCLEOLIN, OGN, OLFML3, OMD, OST4, PCOLCE, PDK4, PKIG, PLPP1, POSTN, PRELP, PTGDS, RARRES1, RPL28, S100A4, S100A6, SCARA3, SELENOP, SERF2, SERPINF1, SFPQ, SFRP2, SFRP4, SFTPC, SPARC, SPON1, TBX2, TCF21, TGFBR3, THBS2, TIMP1, TIMP3, TMEM119, TUBA1B, VIM, WIF1
Column: pone.0361580.s008.xlsx-S8-ACTA2-Table_S8_Differentially_Expressed_Genes_Between_COPD_and_Control_in_ACTA2

Genes (29): A2M, ADAMTS4, ANXA2, CCL2, CFD, COL14A1, COL1A1, COL1A2, COL3A1, CXCL3, DNAJB1, FBLN1, GPX1, HSP90AA1, HSPA1A, HSPA1B, IGFBP4, IGFBP7, JUN, LUM, NNMT, OGN, S100A11, SERF2, SFRP2, THBS1, TIMP1, TMSB4X, TNFAIP2
Column: pone.0361580.s013.xlsx-S13-Up-DEGs-Unnamed_4

Genes (35): ATP5F1E, ATP5MC3, ATP5MG, BCHE, CCL3, CCL3L3, CCL4L2, CCN2, CD44, CLU, CTSL, CXCL8, DST, ELOB, FIBIN, G0S2, GPX3, H3-3A, HLA-DRB5, HSPA5, IFI27, IL1B, LMCD1, MACF1, NFKBIA, PDK4, RGCC, RPL41, SERPINB2, SFTPC, SOD2, TGFBR3, TIMP3, WIF1, ZFAND5
Column: pone.0361580.s014.xlsx-S14-Down-DEGs-Unnamed_4

Paper: PMC13704830
